Paper: PMC2860897
Source: Rummagene, which extracts columns of genes from supplementary tables. Genes are given as human symbols even where the study used another organism, and not in the table's order.

Column: bap026.nxml--Protein
Caption: Net1 function (65,66); curiously though there are no sites in common between these studies (**Table 5**)  Summary of the most abundantly phosphorylated yeast proteins in PhosphoGRID Version 1.0SWE1RPO21CDH1NET1RAD53SEC16NPR1PAN1SPA2RAD9STE20SHS1EDE1SIC1
Genes (8): NPR1 RAD9A CDH1 CHEK2 NET1 NLRP2 SFTPA2 STK24
